Source: Rummagene, which extracts columns of genes from supplementary tables. Genes are given as human symbols even where the study used another organism, and not in the table's order.

Genes (30): ABHD17A ABHD17B ABHD17C LYPLA1 LYPLA2 PPT1 PPT2 ZDHHC1 ZDHHC11 ZDHHC12 ZDHHC13 ZDHHC14 ZDHHC15 ZDHHC16 ZDHHC17 ZDHHC18 ZDHHC19 ZDHHC2 ZDHHC20 ZDHHC21 ZDHHC22 ZDHHC23 ZDHHC24 ZDHHC3 ZDHHC4 ZDHHC5 ZDHHC6 ZDHHC7 ZDHHC8 ZDHHC9
Column: OncolRes-34-70567-s001.xls-Sheet2-Supplementary_Table_S2_Expression_data_of_palmitoylation-related_lncRNAs_and_their_correlation_analysis

Paper: PMC12848728
